Paper: PMC5384411
Source: Rummagene, which extracts columns of genes from supplementary tables. Genes are given as human symbols even where the study used another organism, and not in the table's order.

Column: main.nxml--Gene
Caption: India using Syber Green (Sigma, St. Louis, MO, USA) with specific primers for genes (**Table 1**)  Primers for Genes which were used for qRT-PCRBIRC3GDPD1MAPK1NFIBPDCD4RNF20Sptlc1TNFSF15
Genes (7): BIRC3 GDPD1 MAPK1 NFIB PDCD4 RNF20 TNFSF15
